Paper: PMC12613940
Source: Rummagene, which extracts columns of genes from supplementary tables. Genes are given as human symbols even where the study used another organism, and not in the table's order.

Column: 40104_2025_Article_1279.nxml-Table_1-Gene
Genes (36): ACACA, ACSL1, ADIPOQ, ADIPOR1, ADIPOR2, APC, BDH1, CD36, CEBPA, CIDEC, CPT2, CREB5, CYP4B1, DGAT2, ELOVL1, ELOVL6, FABP4, FABP5, FASN, GK, IRS1, IRS2, LEP, LIPE, LPL, NR4A1, PCK1, PLIN1, PLIN2, PPARA, PPARG, PRKAA1, PRKAG2, SCD, SREBF1, THRSP
